Paper: PMC8884084
Gene lists read by software from the paper's tables and supplementary files (Rummagene). Names were converted to human gene symbols, whatever the organism studied; row order is not kept.

Column: NIHMS1778843-supplement-2.xlsx-LSU_and_SSU_r-proteins-Unnamed_78
Caption: the Perseus package for statistical validation (Tyanova et al., 2016b) (Figures 1B-1D and S1-S4, **Table S1**)
Genes (46): RPL15, RPL31, RPL35A, RPL13A, RPL13, RPL23A, RPL9, RPLP0, RPL7, RPL3, RPL17, RPL10, RPS25, RPS4X, RPS2, RPL8, RPS21, RPL27A, RPL23, RPL12, RPL22, RPS17, RPS7, RPL30, RPL24, RPS10, RPL18A, RPS3A, RPS3, RPL10A, RPL38, RPS28, RPL19, RACK1, RPL14, RPS15, RPL35, RPS11, RPL11, RPS15A, RPS12, RPL5, RPS6, RPS13, RPL27, RPL37A
